Paper: PMC12879432
Gene lists read by software from the paper's tables and supplementary files (Rummagene). Names were converted to human gene symbols, whatever the organism studied; row order is not kept.

Column: 13048_2025_Article_1925.nxml-Table_2-Gene_list
Genes (9): RAD51D MSH2 BRIP1 MUTYH RAD50 BRCA2 RAD51C MRE11 BRCA1

Column: 13048_2025_1925_MOESM1_ESM.docx-2-Gene_list
Genes (12): GEN1 ATM FANCA TP53 CHEK1 FANCL MSH6 PALB2 ERCC3 RAD54L ATR FANCM

Column: 13048_2025_1925_MOESM1_ESM.docx-3-Gene
Genes (16): NBN BRCA2 TP53 MSH6 RAD50 ATM RAD51D BRCA1 BARD1 CHEK2 ABRAXAS1 MRE11 PALB2 MSH2 RAD51C BRIP1

Column: 13048_2025_1925_MOESM2_ESM.xls-Sheet1-Unnamed_1
Genes (21): PALB2 ATM BRIP1 BRCA1 ERCC3 GEN1 FANCM RAD54L MUTYH MSH2 RAD50 MRE11 RAD51D FANCL MSH6 RAD51C TP53 BRCA2 CHEK1 FANCA ATR
